Paper: PMC12130389
Source: Rummagene, which extracts columns of genes from supplementary tables. Genes are given as human symbols even where the study used another organism, and not in the table's order.

Column: 12672_2025_2321_MOESM4_ESM.docx-0-Cholesterol_metabolism-associated_proteins
Genes (51): APOH, LCAT, NPC1, NCEH1, ANGPTL8, ANGPTL4, ABCG8, LRPAP1, ABCA1, SCARB1, PCSK9, CETP, LIPG, MYLIP, VDAC2, STARD3, APOA4, VAPA, LRP1, LDLR, APOB, OSBPL5, SOAT2, TSPO, VDAC3, STAR, CYP27A1, APOA1, APOC1, CYP7A1, LPL, SOAT1, CIDEB, LPA, ANGPTL3, LIPC, SORT1, LRP2, VAPB, LDLRAP1, LIPA, PLTP, NPC2, APOC2, ABCB11, CD36, APOC3, ABCG5, VDAC1, APOE, APOA2

Column: 12672_2025_2321_MOESM4_ESM.docx-0-Proteins_contained_in_the_proteome_dataset_of_this_study
Genes (27): PLTP, VAPA, NPC2, LRPAP1, LPA, APOC3, ANGPTL3, APOB, LDLR, APOC1, LPL, LRP2, SORT1, LCAT, LDLRAP1, APOH, LRP1, CD36, APOE, APOC2, PCSK9, APOA2, APOA1, ANGPTL4, STAR, APOA4, VAPB

Column: 12672_2025_2321_MOESM4_ESM.docx-0-Proteins_screened_by_cis-pQTLs_definitions; 12672_2025_2321_MOESM7_ESM.docx-0-Cholesterol_metabolism-associated_proteins; 12672_2025_2321_MOESM8_ESM.docx-0-Cholesterol_metabolism-associated_proteins
Genes (14): PCSK9, LRPAP1, ANGPTL3, APOB, APOC1, LPA, APOA4, PLTP, APOH, LDLRAP1, APOC3, LPL, APOE, SORT1

Column: 12672_2025_2321_MOESM6_ESM.docx-0-Interaction_proteins
Genes (14): CLCF1, MAPT, VLDLR, AKT1, MRS2, LRP2, LRP8, APOE, LRP1, LDLR, LCAT, TMCC2, CD81, ACE2

Column: 12672_2025_2321_MOESM6_ESM.docx-0-Interaction_proteins_1
Genes (6): NEFM, CLSTN3, PLTP, PITX3, TREM2, SENP2

Column: 12672_2025_2321_MOESM6_ESM.docx-0-Subnetwork
Genes (14): LRP2, LCAT, PLTP, VLDLR, AKT1, CD81, CLCF1, LDLR, PITX3, APOE, LRP8, LRP1, ACE2, TMCC2

Column: 12672_2025_2321_MOESM6_ESM.docx-0-Top_20_related_proteins
Genes (19): ISYNA1, AGT, LRPAP1, APOA2, CNTFR, EXOSC10, MTA1, AAMP, NONO, DAB1, CAT, SFPQ, APOA1, CRLF1, A2M, PIKFYVE, PARK7, SNX17, CALM1

Column: 12672_2025_2321_MOESM12_ESM.xlsx-Sheet1-Unnamed_1
Genes (170): CYP2A13, ACOX2, CPS1, SHBG, ACSM2B, IGSF23, TFR2, SERPINA4, ACOT12, SYT7, IFI27, HSD17B14, APOM, BHMT, SLC10A1, GCK, PGLYRP2, DAO, FTCD, ACSM2A, C2, ASPDH, APOC2, CYP4F2, SLC27A5, APOA1, APOA5, CYP7A1, CDO1, ANG, CCL25, MOGAT3, SERPINA7, NECAB2, TMEM82, SHD, ZG16, CFHR1, AZGP1, AGXT, SERPINC1, CDHR5, OTC, SLC27A2, CCL16, HPR, CFHR2, THRSP, ADH1A, UROC1, ETNK2, FABP1, PHYH, MASP2, CYP2A6, BDH1, CYP2D6, F9, CLDN15, CA5A, FGF21, TMEM176A, AQP8, CPN2, SLC22A7, ITIH3, GSTA1, CYP4F22, TM7SF2, AMDHD1, NR1I3, OGDHL, SLC25A47, SERPINF2, SLC38A4, C1QL1, HP, ENHO, FETUB, HPX, HRG, ATF5, PRAP1, APOC3, ARG1, PCK2, MST1, HAL, KHK, HAAO, XPNPEP2, SARDH, HSD17B13, GPR88, FNDC5, FBP1, HPD, EPHX1, PIPOX, ALDOB, APOE, MYH4, SPP2, EPHA1, F2, ALB, ALDH8A1, DGAT2, TRIM55, F12, APOC1, KNG1, RBP5, ANGPTL8, APOA2, MOGAT2, HMGCS2, GPLD1, TF, F7, PKLR, DIO1, F10, HSD17B6, ACSM1, RAMP1, SLC22A1, OXER1, ITIH1, SULT2A1, ADH4, SLC38A3, SERPINA11, ETNPPL, PLG, SERPIND1, CYP2A7, GSTA2, TTR, TAT, GLTPD2, GALK1, RTP3, APOF, GPD1, AHSG, GLT1D1, HAO2, APOH, GNMT, SLC25A18, HJV, GBP7, GLYAT, SLC51A, CNGA1, RBP4, HYCC1, GPC3, GCGR, DCXR, TMPRSS6, CYP3A7, SDS, XDH, PROC, CYP8B1, PFKFB1, IGFBP2, RDH16

Column: 12672_2025_2321_MOESM12_ESM.xlsx-Sheet1-Unnamed_2
Genes (244): KLF4, ADAMTS9, TPM4, SLC6A6, COL1A1, PELI1, MYC, EPS8L3, TFF2, PRKAA2, CEMIP2, PKD2, ST14, LAMB1, EPCAM, CRIM1, NRP1, KIRREL1, PMEPA1, IGFBP5, POSTN, MYLIP, CLDN10, ATP1A1, NTN4, AGR2, EPDR1, SLC16A7, RAB25, PRNP, ELF4, MSN, ANXA13, FOS, HLA-DRA, JAG1, TBC1D9, RBMS1, CXCR4, SPP1, NUAK2, SRGN, COL3A1, SOX4, COL1A2, MMP7, BACE2, ZFP36L2, TNFAIP2, PRAG1, SPINT1, PDGFD, CSGALNACT1, ALOX5, HLA-DPA1, CST1, H2BC4, ITGB1, TM4SF1, FLNA, CDR2L, PFKP, FAM171A1, TGFA, LIF, WLS, STC1, PKHD1, MTUS1, GPX2, FOSL2, CYBB, CLDN2, PROM1, RELN, VCAN, THBS2, LUM, TGFB2, MUC6, SLC1A5, TGFB3, SPRED1, TSPAN5, EPHB6, ANXA4, GOLGA7B, GPR183, NTS, DUOX2, RGS2, HIF1A, PKM, CTSC, MYO10, HSPG2, LCN2, MDFIC, CA9, DDR1, SLC38A1, SLC34A2, CHST4, MUC1, KLF5, CREB3L1, CLIP2, QSOX1, LGR5, TPBG, SFRP5, ASPH, S100A11, HK2, CTSE, REG3A, FA2H, CTHRC1, TACC1, GLIS3, ITGA2, SYT13, RAC2, ALDH3A1, SCRN1, PDGFC, SOX9, ADAMTS1, TMC5, SLC7A1, C1orf116, DEFB1, GRK3, ITGA3, ITGAV, SEL1L3, ITIH5, PAQR8, IQGAP1, TACSTD2, DCDC2, NQO1, NRCAM, WDR72, USH1C, JCHAIN, CHST9, BICC1, SLC7A7, CD44, MYOF, CAPN6, FGFR1, ASAP1, RNF145, VTCN1, NR2F1, IER3, TNFRSF11B, HLA-DQA2, YBX3, ENDOD1, BIRC3, REG1A, PHLDA1, KRT80, NBL1, BCL9L, DNAJB4, BAMBI, SINHCAF, TNFRSF19, FMNL2, ADAM9, SGPP2, ABCC1, ARL4C, MLLT3, LEF1, CDK6, CXCL6, TESC, RHOV, SRC, SPHK1, IFI16, GEM, WWTR1, RGS1, COL5A1, TNC, SLC2A3, MAPK13, UGT2B11, PRSS22, RHOBTB1, ANXA3, FERMT1, EHF, RARRES1, DUSP4, PLEKHB2, SOCS3, KCNQ1, EPHB2, TEAD2, B3GNT3, CXCL1, APCDD1, PGC, LAMC2, CXCL8, SCTR, TMEM132A, LIMCH1, NIBAN2, OSMR, TNFRSF21, ITPR3, PLPP2, CCDC198, RAB31, COL6A3, ZBTB38, C12orf75, AXIN2, GOLM1, NCEH1, PFKFB3, ADRA2C, DYNC1LI2, ENC1, ITGB4, FDCSP, CXCL5, TMEM51, LYZ, MAP3K21, NPNT, MISP, KRT19, HSPB8, MMP12, FRAS1

Column: 12672_2025_2321_MOESM12_ESM.xlsx-Sheet1-Unnamed_3
Genes (235): CCN1, FAM107A, CIMAP1C, AVPR1A, CRISPLD2, SOCS3, BCL6, HAS2, MAP3K14, TGFB3, GFPT2, KIAA0040, UPP1, IL18RAP, RRP12, TACSTD2, SLITRK3, C5AR1, KLF5, PDLIM3, EFHD1, RND1, EGR3, BYSL, HIVEP1, NR4A2, ALDH1A3, ETS2, HBEGF, RAB43, GFRA3, NFKB2, HLA-C, BIRC3, FOXO1, FOXC1, LPAR1, IRF1, RASL11A, FOSL2, BCL3, ATF3, EVA1C, SERPINB9, TRIM15, PIM1, SIK1, CLCF1, PTGS2, PHLDA1, IL33R, AGO2, MAPK4, RGS16, JUNB, KCNK1, RASD1, ZC3H13, PPRC1, TIPARP, FOSB, CXCR2, IER3, NFIL3, THBD, IRS2, DEPP1, NR4A3, SGMS2, FPR2, FAM89A, CDH19, PPAN, SLC7A1, NOCT, TAGLN, SDC4, BCL2A1, NR4A1, MYH11, FJX1, GPM6B, GRHL1, BATF3, METRNL, EMP1, PNRC1, EGR1, VCAN, PAPPA, OSMR, MYC, TEAD4, CNN1, TNFRSF1A, GADD45G, IRAK3, SERPINE1, ELN, SOCS1, CSRNP1, BAZ1A, MTHFD2, FILIP1L, FOSL1, ADAMTS1, SOCS2, NRG1, CCL20, PHYHIPL, MYBPH, ZFP36, CEBPD, PLAT, SBNO2, TMPRSS2, KLF11, PELI1, RGS1, CXCR4, URB2, CD274, TNFSF14, ADAMTS4, NCOA7, IL1B, IGFBP1, SIPA1L2, GJA1, CDH23, CXCL8, ARID5B, CREB5, PPP1R15A, EPHA2, MCAM, PLSCR1, IL4R, GADD45B, PTX3, JUN, LONRF2, FOS, RPGR, PTGER2, HDC, PFKFB3, SOX17, RGS2, S100A8, RAX2, TENM3, C2CD4B, OXCT2, THBS1, PADI4, GPRC5A, SLC2A3, IL1RN, NBL1, MIDN, ADAM19, RBM38, FCAR, GRAMD4, SLC11A1, RRS1, SLCO1A2, VIL1, KLF4, TNFRSF12A, DHODH, FPR1, APOE, DHRS13, PLAUR, RALGDS, RGCC, IL24, APOLD1, S100A12, IER5L, MAP3K8, SPSB1, ZC3H12A, APOBEC3A, RNF152, TLN2, TIPE3, CCL3, ZNF331, IL10, ELF3, PROK2, ITPRIP, MMP19, ADRB2, ACTG2, TMEM158, ZBTB21, ACTRT3, EPOP, BACH2, GPAT3, LIF, LDLR, GEM, FGF14, PIM3, CCL2, CALCA, P4HA1, CDC42EP3, TNFAIP6, RASL10A, ELL, SERTAD1, TUBB6, CCDC71L, IGFBP2, S100P, IL6, CISH, NIBAN1, TNFRSF10D, NFE2, CMTM2, ARAP2, FLNC, CXCL2, STC1, SEMA4B, KLF6, MAFF, SPRY4

Column: 12672_2025_2321_MOESM12_ESM.xlsx-Sheet1-Unnamed_4
Genes (77): PRSS3, CCDC121, TYMS, ASPM, CA12, SNORC, APOL3, GCK, ANGPTL8, FABP4, CEBPA, ARHGEF37, ACSM1, TRHDE, RTP4, FADS2, AKR1B10, IFIT2, ERICH5, FBXO2, RAB26, TEDC1, EEF1A2, TBX10, TLR7, ANKRD29, LGALS4, UBD, CRYAA, KRT222, FCGBP, NINL, CCDC167, FRMD7, IFIT3, SLC25A34, ANKS4B, CDH15, CYP7A1, SKIDA1, CXCL9, CD3G, CKAP2, BUB1, RTP3, SLC22A11, TP53I3, NAGS, SPTLC3, PEG10, TCAP, FRAT1, WNT5A, GRIA3, BRCA1, RNF43, FADS1, SLC12A1, SPATA18, SPHK2, MAB21L4, GINS2, DBP, ME1, MOGAT2, ANXA13, SLC7A6OS, TMEM169, CDHR2, TBX15, FMO1, PNPLA3, ALDH3A1, ANXA9, ZWINT, AJUBA, ORAI3
